Paper: PMC11039897
Source: Rummagene, which extracts columns of genes from supplementary tables. Genes are given as human symbols even where the study used another organism, and not in the table's order.

Column: Table1.XLSX-S2-Unnamed_1; Table1.XLSX-S5-Unnamed_1; Table1.XLSX-S8-Unnamed_1
Genes (49): AASDHPPT, ACAP2, ASPH, CCL18, CD244, CD86, CFB, CTSD, CXCL10, DDOST, DPEP1, FABP4, FGF19, FGF21, GNLY, GPNMB, GRAP2, GZMB, IGFBP4, IL15RA, IL17C, IL22RA2, IL7, IRF2, IRF3, ISG15, KIR2DL3, KLK10, LCN2, LRP12, LTA, NCR3, NEU1, NRP2, P4HB, PGM2, RPS6KA1, SAA1, SELL, SLAMF1, SMTN, ST3GAL1, TAPBP, TLR3, TNF, TNFAIP3, TNFRSF11B, TNFSF12, UGT1A1
